Paper: PMC10965392
Gene lists read by software from the paper's tables and supplementary files (Rummagene). Names were converted to human gene symbols, whatever the organism studied; row order is not kept.

Column: JCB_202307002_review_history.pdf-0-PTPRJ
Genes (24): ASIC1, CEMIP, CFAP100, GANAB, H1-10, H3-3A, IFT27, KDELR2, MICAL2, MMP14, MPG, MT2A, MXRA8, OSBPL5, PNMA2, RASA3, SASH1, SH3BP4, STAT3, TBC1D10A, TGFBI, TMED3, TMEM59, VLDLR

Column: JCB_202307002_review_history.pdf-1-NCKIPSD
Genes (21): ACLY, ATAD2, CCND1, CNBP, DDX19A, DICER1, KIF23, KPNA2, LIMCH1, NEK6, RBMS1, RFTN1, RILPL1, RRM2, SCD, SLC6A6, SMAD3, STON1, TOP2A, UHRF1, ZC3H6

Column: JCB_202307002_review_history.pdf-2-OGFR
Genes (26): BICD2, CACNG6, CEMIP, CPA4, DCBLD2, DICER1, GALNT1, HABP4, IFT27, MVB12A, NKIRAS2, NUCKS1, PFKFB4, POMGNT1, RECK, RNF114, SEMA7A, SETD7, SNX21, STC2, TMEM245, TOP2A, TOR4A, TPM2, VLDLR, WBP4

Column: JCB_202307002_TableS2.xlsx-Sheet1-Unnamed_2
Genes (70): ACLY, ADAM19, ALDH1A1, ASIC1, ATAD2, BICD2, C19orf25, CACNG6, CCND1, CEMIP, CFAP100, CNBP, DCBLD2, DDX19A, DICER1, GANAB, H1-10, H1-4, H1-5, H3-3A, H3C15, HS2ST1, IFT27, INTS10, KDELR2, KIF23, KPNA2, LIMCH1, MICAL2, MMP14, MPG, MT2A, MXRA8, NCKIPSD, NEK6, NOLC1, OGFR, OSBPL5, PNMA2, PODXL, POMGNT1, PTPRJ, RALGAPA1, RASA3, RBMS1, RFTN1, RILPL1, RRM2, RSBN1, SASH1, SCD, SEMA7A, SETD7, SH3BP4, SLC14A1, SLC6A6, SMAD3, STAT3, STON1, STX12, TBC1D10B, TGFBI, TMED3, TMEM59, TOP2A, UHRF1, VCAN, VLDLR, WBP4, ZC3H6

Column: JCB_202307002_TableS3.xlsx-Sheet1-Unnamed_2
Genes (31): BICD2, CACNG6, CEMIP, CPA4, DCBLD2, DICER1, GALNT1, HABP4, IFT27, INTS10, MEST, MVB12A, NKIRAS2, NUCKS1, OGFR, OSBPL5, PFKFB4, POMGNT1, RECK, RNF114, SEMA7A, SETD7, SNX21, STC2, TMEM245, TOP2A, TOR4A, TPM1, TPM2, VLDLR, WBP4

Column: JCB_202307002_TableS5.xlsx-Sheet1-Table_S5_qRT-PCR_primers
Genes (13): BICD2, CACNG6, DCBLD2, GAPDH, IFT27, INTS10, OGFR, OSBPL5, PCIF1, POMGNT1, SEMA7A, SETD7, WBP4
